Source: Rummagene, which extracts columns of genes from supplementary tables. Genes are given as human symbols even where the study used another organism, and not in the table's order.

Genes (28): EEF2 ZNF469 ING1 LEMD3 DNAH7 PPP3CA ADCK5 USP26 KMT2D STS HNMT CORO2A ENO3 ZNF185 RUFY2 NLRX1 LRRC8A HDGFL1 CYP2W1 GIPC1 AP1S1 KLHL38 COL4A2 TG A1CF SMTN ZGPAT SLC39A1
Column: Table_1.docx-0-Eutopic_endometrium
Caption: the EU, 66 genes for the CCOC, and 82 genes for the EOC ( **Supplementary Table S1**)  Click here for additional data file

Genes (64): DGKZ ZNF469 DOCK1 GUSB NTRK3 TRPS1 ACBD3 MYRF NXPE4 ZNF185 CAPN1 PHYHD1 DHX9 LRP5 SLC12A6 S100A10 MTHFD1 ARMH1 EPB41L1 ARID1A AFF1 HAPLN3 NKPD1 STRC BRINP1 KIF7 MRPL12 PIK3CA CDK13 EFCAB6 KIFC2 NKAIN4 PCDHB4 SYTL2 SLC28A3 KCNA6 TMEM62 THEMIS2 PCDHB12 KRAS VPS8 CCDC137 CDH11 TENM1 WDTC1 HECW2 LAMTOR3 ABCC6 SMARCB1 TRIO CST9L ARHGAP35 PTPRZ1 NEU2 IGFN1 SACK1E ACKR3 RILPL1 PNCK COASY CORO2A KHDRBS1 ING1 ASPHD2
Column: Table_1.docx-0-Clear_cell_ovarian_cancer
Caption: the EU, 66 genes for the CCOC, and 82 genes for the EOC ( **Supplementary Table S1**)  Click here for additional data file

Genes (81): SUSD6 MRM2 EIF4E2 HELZ2 LINGO4 PLOD3 FBXO34 TGM6 THBD MCTP2 GDI1 PIK3CA MRPS18A APCDD1 FGD1 DNAAF9 LRP8 PCDHB12 GREB1 ZNF133 CCDC88C GALR2 ADAMTSL1 TNK2 NLRP2 BPTF MAN1B1 AMH RNASE3 ING1 ARHGAP31 FRMPD3 KCNE3 KRAS ATL3 CIMIP2C BNIP5 NACAD RPS6KL1 DLX5 ADCY10 PAQR9 MSI1 DAB2IP CLUH HERC2 PCDHA12 ESX1 RASD2 PLXNA3 DEF6 BRCC3 PHKA2 ACP5 PGR CEP170B SMAD7 PRDM16 PRRC2B RAPH1 MUC16 ZFYVE19 CCDC137 KCNJ4 ARID1A SLC28A3 BMP6 MED30 GPLD1 TMX3 IL12RB2 ABLIM2 ADGRF5 YDJC PRDM15 MFRP SEC31A SETD1B KHDRBS1 ZFP62 NYNRIN
Column: Table_1.docx-0-Endometrial_ovarian_cancer
Caption: the EU, 66 genes for the CCOC, and 82 genes for the EOC ( **Supplementary Table S1**)  Click here for additional data file

Paper: PMC10711050
